Paper: PMC4287865
Gene lists read by software from the paper's tables and supplementary files (Rummagene). Names were converted to human gene symbols, whatever the organism studied; row order is not kept.

Column: mmc1.docx-0-Unnamed_2
Caption: the same significance level. Data for the associations of all SNPs are shown in **Supplementary Table 1**  Supplementary Table 1Association data for all 139 SNPs used in present study
Genes (27): FADS2 HMGCR APOA5 LIPG CETP PLTP LPL LDLR NCAN APOA1 PCSK9 MLXIPL ANGPTL3 LIPC GALNT2 CILP2 DOCK7 APOB APOE CELSR2 GCKR HCAR2 TRIB1 TTC39B LCAT TOMM40 ABCA1
